Gene lists read by software from the paper's tables and supplementary files (Rummagene). Names were converted to human gene symbols, whatever the organism studied; row order is not kept.

Genes (493): ZFYVE16, TMSB15B, WDR47, LIFR, CCDC88A, TBC1D22B, TMCC1, PCDHA10, UBN2, KHDRBS2, TNRC6C, EMX2, RBM24, CMTM4, PKIA, BMF, PLEKHA6, PTCHD1, FNIP2, GBX2, WASF2, ANAPC16, ERBB4, RALGAPA1, SHTN1, YOD1, SNX4, PLCXD3, NAP1L1, BAZ2B, MIA3, POGZ, NSMCE4A, KMT2C, SKOR1, EGFR, SBK1, TP53INP2, MYT1L, ZNF618, MAPK10, GRM1, SPPL3, MED1, RFX3, IKZF4, ATP11B, MAP3K2, GNAL, DLG2, VGLL4, GPBP1, ANKIB1, PITPNM2, OSBPL3, CD4, DYRK1A, CNOT6, BMERB1, MXD1, OSTM1, MOSMO, AGO2, SRSF10, LRRC14, SKP1, DCX, ARK2N, UBE2J1, FOXP1, SYT10, CACNB4, FRAT2, DKK2, CLVS2, E2F2, HCN4, SNAP29, ETS1, IRX5, IGF1, PANK3, SOCS1, PCDHA1, BEND4, MBD2, HIPK3, PCDHA12, CD2AP, SOX1, PTGR3, SLC25A37, MEGF9, AJAP1, WNK3, INSYN2B, EIF3J, MSL1, PBX3, OIP5, PEG3, SPRED2, TRAM2, PDIK1L, NSUN4, GPM6A, GAB1, KLHL24, KPNA2, GNAI3, PIK3R1, INSIG1, SLAIN2, TERF2, RREB1, GRB10, PLEKHA2, PTS, USP49, CREB1, MYO10, SOCS5, LRRC34, CASP10, THBS1, HOOK3, SESN3, TBC1D19, CASZ1, TFG, BICDL1, CHD8, ZFAND5, RUNX2, MARCKS, ANGPTL2, MARK1, HIPK1, CBFB, CTDSPL2, FBXO28, SCD5, SOCS7, ECPAS, VASH1, KBTBD8, FNDC3A, PCDHA8, TP53BP2, AKAP5, URI1, BCL11B, WRN, NIPAL4, CBL, AGPS, ARNT, FGF14, PACS2, KANSL1, RIMS4, HMBOX1, TOX, GGA2, PHACTR4, ADAM11, APPBP2, FAM110B, NLK, CHD7, RAB1A, SRSF2, DDIT4, USP6NL, SUGT1, LHFPL2, ZSWIM4, SH3PXD2B, CD47, NAP1L2, REV1, AP3M1, RANBP2, FAM199X, GPR12, ZFP36L2, H3-3A, GNAI2, TUBA1A, BRWD1, PAIP2, ARID1A, SOCS3, TCF12, SOX11, CPNE8, ELK4, NAP1L5, ZNF518B, PLD5, NBEAL1, NFATC2, TLNRD1, NFATC3, CDKN1B, NDFIP1, ERBB3, UBE2N, DNAJC14, SEC23IP, C6orf120, PLPPR1, WEE1, NRK, SNCB, HNRNPH3, GTF2E1, COL4A4, KDSR, YWHAG, GALNT18, CXCR5, QKI, KIF16B, TSC22D3, RAB3GAP2, AGO4, GPR68, SRPK2, TIMP2, ALG6, BMI1, SUN2, KLF7, ATAD2B, ZC3H6, PPP1R15B, FRRS1L, ZFPM2, NTF3, KCNQ3, KLHL18, IPO7, PCDHA2, ZNF652, HNRNPA3, SRCIN1, C3orf70, PDE3A, PCDHA4, PCDHA5, RNF44, POLR3E, TCF7L2, BBC3, MDM4, FNDC3B, PTBP3, ATXN1, EIF4E3, PCDHAC1, NECTIN1, TCF4, MYBL1, TFAP2A, RFX7, RSRC2, SH3BP4, MON2, LHX8, ARHGAP42, FKBP9, DBNL, ITGB8, RGS17, PDZRN4, PDGFA, BCL2L11, MLLT6, WDR37, CCT4, ELAVL2, KPNA1, TRPS1, CCDC171, EIF5A2, MEX3A, PTBP2, STX1B, MCTS1, ZNF385A, FBN2, MEIS1, PURA, ZFHX3, PPP3R1, TRABD2B, FOXP2, PRUNE1, ARHGAP28, DGKH, OXA1L, CREBZF, MITF, HNRNPA0, PCDHA3, RUNX1T1, LLPH, VAPB, PAK1, TMEM132B, IRF2, PDCD10, GATA4, SHANK2, PCMTD1, KIT, REV3L, SMARCA5, CYP7B1, CAMKK1, AAK1, RANBP10, TIPARP, NOVA1, TLE3, LMBR1, ASPH, SOX10, VEZF1, ETV3, HEG1, ZNF629, SLC4A4, PHF2, LYSMD1, RSBN1L, VTI1A, LRFN2, KSR1, S100PBP, CTTN, EIF1, PCDHA6, MTMR2, AZI2, KDR, CUX2, MYLIP, ATOSA, TRPC3, FMR1, GPR22, CNOT2, SRSF7, PCGF3, MFN1, MIDN, PRR14L, MTERF1, TCF3, DCUN1D4, SNX29, DCAF12, FOXN2, CPEB3, RIMS3, PTPMT1, ARHGEF7, SPATA2, TASOR, PIEZO2, RECK, IGSF3, FIGN, PHF12, MYEF2, CDC5L, NAA25, RND2, ARF4, HECTD2, SLC40A1, AXIN2, STMN1, NOP9, DCUN1D1, SHISA9, AIDA, THRB, NFAT5, RNPS1, TAOK1, ZBTB37, PNO1, DNAL1, RGS6, AGFG1, DICER1, CTCF, C11orf87, SEC62, BRWD3, CHSY1, MPRIP, PAIP1, ETS2, NFYB, NDST3, CAND1, HOXA7, IGF2BP2, DMRT3, FAM167A, SLC16A6, CDH2, YTHDC1, RNF4, SLITRK5, MSL2, CRKL, ADAM22, FRY, MIER3, AMMECR1, LGALSL, LUC7L3, DYNC1LI2, GABRA1, CDH4, FAT2, PCDHAC2, CTIF, GTF2B, FRS2, RPH3A, CCN1, NGRN, TPM3, PLCL2, PLXNC1, IL1RAPL1, NXPH1, PCDHA11, ANKRD52, BEAN1, DPP8, PPP2R5E, NANOS1, DCAF7, PCDHA7, PNRC2, PCDHA9, CAPRIN2, ESR1, AMIGO1, ZDHHC17, KCNK2, ITGB3, ZMYM2, CDK8, NRG1, CDKN1C, AKAP13, FOS, COMMD3-BMI1, PPP6C, TRPM3, STYX, PAPOLG, PKDCC, SPTSSA, TIMP3, SEMA6D, ATP1B1, KMT2A, CDON, MBD5, PPP2R2A, PCDHA13, NUFIP2, FRK, FAM120A, STOX2, MARF1, ELP4, WLS, PTPN3, SYNCRIP, ATG7, NIPBL, EML6, WSB2
Column: 41392_2022_993_MOESM3_ESM.xlsx-Sheet1-miR-222_target_genes_were_predicted_by_TargetScan
Caption: Supplemental Excel File II

Paper: PMC9148908
